Paper: PMC8229527
Gene lists read by software from the paper's tables and supplementary files (Rummagene). Names were converted to human gene symbols, whatever the organism studied; row order is not kept.

Column: cells-10-01420.nxml--Unnamed_1
Caption: a group of highly polymorphic molecules that recognize specific HLA-A, HLA-B and HLA-C allotypes (**Table 1**)  NK cells receptors and their ligandsGeneFCGR3AKIR2DS1KIR2DS4KIR3DL4KLRC2KLRK1KLRC1NCR3NCR2NCR1KIR2DL1KIR3DL1KIR3DL2KIR3DL3KIR2DL4KIR2DL5LILRB1
Genes (11): KIR3DL1, KIR2DS1, KIR2DL4, KIR3DL2, KLRK1, KLRC2, KLRC3, NCR3, LILRB1, KIR3DL3, KIR2DS4
